Source: Rummagene, which extracts columns of genes from supplementary tables. Genes are given as human symbols even where the study used another organism, and not in the table's order.

Genes (5): CCL2 HSP90AB1 ICAM1 IL6 NONO
Column: 12933_2025_2624_MOESM1_ESM.docx-0-Gene

Paper: PMC11846453
